Paper: PMC11373546
Source: Rummagene, which extracts columns of genes from supplementary tables. Genes are given as human symbols even where the study used another organism, and not in the table's order.

Column: ijmsv21p2065.nxml-Table_1-Tumor_type
Genes (8): CS EWSR1 FOXP1 GPT HCCS IRF6 MID1 STS
